Source: Rummagene, which extracts columns of genes from supplementary tables. Genes are given as human symbols even where the study used another organism, and not in the table's order.

Genes (5): BAX, CASP9, CAT, CDH1, CDKN1A
Column: ijms-22-07178.nxml--Gene_Symbol
Caption: inhibitor 1A, BAX (BCL-2-associated X protein), CASP9 (caspase-9) and E-cadherine. What is striking in **Table 2**  Gene list that represents at least 1.5-fold of change of genes encoding cell proliferation-, apoptosis- and EMT-related proteins in MCF-7 cells treated either with ProB2 (50 µM), CAT (50 µM), DOCE (120 nM), ProB2 (50 µM)+ DOCE (120 nM) or CAT (50 µM)+ DOCE (120 nM) for 72 hCDH1CATProB2CAT+DOCEProB2+DOCECDKN1ABAXProB2DOCECASP9

Paper: PMC8268784
